Gene lists read by software from the paper's tables and supplementary files (Rummagene). Names were converted to human gene symbols, whatever the organism studied; row order is not kept.

Genes (506): AAMP, AARS1, ABCA13, ABCF2, ABHD17A, ABL2, ACADVL, ACTR2, ACTR3, ADAM15, ADAR, ADGRA2, AGBL5, AGPAT1, AHSA1, AIM2, AKAP6, AKAP8L, AKIRIN2, ALYREF, ANAPC5, ANP32A, ANP32E, ANXA1, ANXA5, AP1B1, AP1M1, AP2B1, APEH, APOBEC3C, APRT, ARB2A, ARF6, ARHGAP9, ARHGEF7, ARMC9, ARMH4, ARPC2, ATOX1, ATP13A1, ATP2A2, ATP5F1A, ATP5MC2, ATP5MF, ATP5MG, ATP5PF, ATP6V1C2, B4GALT3, BABAM1, BAG6, BANP, BCAP31, BCAS4, BOLA2B, BRD2, BTF3, BUD23, CA8, CACYBP, CALM1, CALM2, CALN1, CAMSAP2, CAP1, CAPNS1, CAPRIN1, CASP7, CBX3, CBX4, CBX6, CCDC124, CCDC30, CCND2, CCT2, CCT5, CCT6A, CCZ1, CD59, CD70, CEBPB, CEBPZ, CEP128, CEP295NL, CHD3, CHERP, CHMP1A, CHMP2A, CIAO1, CITED2, CLIC1, CLVS1, CNBP, COA1, COASY, COL22A1, COMMD1, COPE, COX17, COX5A, COX6A1, COX6C, CPA6, CROCC, CTNNA3, CTSD, CUX1, CYBA, CYC1, CYCS, DACH2, DAZAP1, DBI, DBNL, DCAF8, DCTN1, DDIT4, DDOST, DDX39A, DDX54, DENND2B, DEPP1, DHPS, DHX15, DHX9, DPP10, DPP9, DRC9, DUS1L, DYNC1H1, DYNC2H1, EBNA1BP2, EEF1E1, EFCAB6, EIF2S2, EIF3D, EIF3E, EIF3F, EIF3I, EIF3L, EIF4A3, EIF4G2, EIF5, EIF5AL1, ELAC2, ELF1, EMP3, ENY2, EPRS1, ERCC1, ERP29, ESRRA, EWSR1, EXOSC4, EZH2, EZR, FABP5, FAM234B, FAM32A, FARSA, FASN, FBN1, FBXO31, FCGR2B, FDPS, FGF22, FIG4, FKBP1A, FKBP4, FKBP8, FKRP, FMC1, FNBP1L, FOS, FRG1, FRMD5, FRMD8, FTSJ3, GADD45A, GANAB, GAPVD1, GARS1, GDI2, GFPT1, GHITM, GPI, GPX1, GRB2, GTF2F1, GTF3A, GTPBP1, GUCY2F, GUK1, GYPC, H2AC20, H2AC21, H2AC6, H2AZ1, H2AZ2, H2BC1, H2BC13, H2BC15, H2BC4, H4C16, HADHA, HARS1, HAX1, HDGF, HDLBP, HERPUD1, HGS, HIF1AN, HK2, HLA-DPA1, HLA-DRB1, HLA-F, HMG20B, HNRNPA0, HNRNPA1L2, HNRNPAB, HNRNPD, HNRNPF, HNRNPH1, HNRNPL, HNRNPLL, HNRNPR, HNRNPUL1, HSF1, HSPA1L, HSPD1, HTT, HYCC2, IARS1, IFRD1, IK, IL10, IL6ST, IMMT, INSIG1, ITM2B, ITPR1, JMJD8, KATNAL2, KCNH2, KCTD2, KHSRP, KIAA1217, KIF24, KPNA2, KRT18, KTN1, LARP1B, LARP4, LDLR, LEFTY1, LIMD1, LMAN2, LONP1, LRPPRC, LSM4, LTAP1, LY9, M6PR, MACROH2A1, MALRD1, MAN1B1, MAP2K2, MAP4K5, MARS1, MCM7, METTL5, MFGE8, MLF2, MOGS, MORF4L1, MRFAP1, MRPS30, MUC1, MYO9B, MYOM2, MZT2A, MZT2B, NAMPT, NASP, NDFIP1, NDUFA1, NDUFB10, NDUFS7, NDUFV1, NFIB, NHERF1, NHP2, NME1, NOP58, NPIPA1, NPIPA7, NRDC, NSD3, NUB1, OBSCN, ODAD3, OGDH, OST4, OXSR1, PABPC4, PAIP2, PBX1, PCCA, PDCD11, PDE3A, PDIA4, PEG10, PEMT, PES1, PFDN5, PGAM1, PHGDH, PHKB, PIN1, PKN1, PLCB4, PLCG2, PLK1, PLXDC1, PMF1, POLR2E, POM121, POM121L2, PPHLN1, PPIAL4G, PPM1L, PPP1CA, PPP1R14B, PPP1R15A, PPP6R1, PRADC1, PRDX4, PRDX6, PRKACA, PRKDC, PRMT1, PRMT2IP, PRPF19, PRPF40A, PRPS1, PRRC2A, PRRC2C, PSMA7, PSMB4, PSMB8, PSMB9, PSMC5, PSMD4, PSMD8, PTDSS1, PTGES3, PTK2B, PTPRG, RAB11A, RABAC1, RABL6, RAC1, RAC2, RAD21, RAD51B, RAI14, RALY, RANBP1, RANBP2, RAP1B, RBM14, RGPD2, RHOA, RHOF, RNF125, RNF220, ROBO1, RPL30, RPL36AL, RPL39, RPN1, RPS13, RPS15A, RPS19BP1, RPS27, RPS29, RPS6KB2, RRBP1, RRS1, RUVBL2, S100PBP, SAFB, SAFB2, SAMD1, SAMSN1, SAP18, SARS1, SART1, SART3, SCAMP3, SCAND3, SCPEP1, SCRIB, SDF4, SEM1, SEPTIN6, SERP1, SF3B1, SF3B5, SF3B6, SHF, SHMT2, SLAMF7, SLC16A1, SLC25A23, SLC3A2, SLPI, SMG5, SMG6, SND1, SNRNP70, SNRPD1, SNRPD2, SNRPG, SNX18, SOCS3, SON, SORCS2, SPATS2L, SPCS1, SPEN, SPRED2, SQSTM1, SRP14, SRRM1, SRRM2, SRSF1, SRSF3, SRSF7, SSRP1, STARD3NL, STARD7, STAT2, STEAP1B, STK17A, STK24, SUB1, SUCLG1, SYNGR2, TAF7, TARS1, TBC1D12, TC2N, TCIRG1, TECR, TENT5C, TKFC, TLE5, TLN1, TMCO1, TMED9, TMEM259, TMEM63A, TNFSF9, TNPO2, TP73, TPR, TPX2, TRAF7, TRAPPC9, TRIM25, TRPV2, TRRAP, TSC22D3, TSNAXIP1, TUBA1C, TUBB2A, TUBB2B, TXNL4A, UBA1, UBE2D3, UBE2H, UBE2M, UBR5, UBXN1, UNC45B, UQCC4, UQCR11, USP11, USP13, USP53, UTRN, VAC14, VAMP4, VARS1, VPS13B, WDR1, WDR19, WDR26, WDR43, WNK1, XPO1, XRCC5, YWHAB, ZFP36, ZNF394, ZNRF2
Column: media-5.xlsx-Protein-coding_RNA-Unnamed_1

Paper: PMC10896338 (part 2 of 2)
